Paper: PMC12140288
Gene lists read by software from the paper's tables and supplementary files (Rummagene). Names were converted to human gene symbols, whatever the organism studied; row order is not kept.

Column: ADVS-12-2415846-s001.docx-2-Gene_names
Genes (887): SLIRP, DARS2, G3BP1, FSCN1, MAOA, GSDME, EWSR1, GAPDH, FN1, GDI2, HBA2, GOT2, VASP, BCKDK, TJP1, S100A8, DDX17, PLOD2, NHERF2, YBX1, PMS2, RNGTT, CSNK1G1, AFDN, SLC4A1AP, EDF1, TIMM10B, TXN, NOMO2, PDIA5, LCORL, MAPK1, ATP1B3, UQCC4, ADPGK, KRT1, NUDCD1, MTMR6, RAC3, FAM114A1, NSRP1, STOM, EIF1AD, POLDIP2, HSD17B4, KRT2, NOLC1, SHMT2, ADH6, TAF15, USP10, PPIL4, CBL, CYB5R1, SEC61G, COA3, SEPTIN7, NSMAF, NEK3, NONO, SNX3, IFITM2, ZC3HAV1L, HSPA5, GPHN, EZR, CORO1B, SACK1G, OSBP, KRT84, JUP, CDC37, MAP4, RCC1L, RPS23, TUBGCP4, EIF2A, PREB, FAM3C, ALDOA, LRTM3, YES1, SNRNP70, CDC20, HSPB1, GSK3B, ATP5PD, ARFGAP2, RNMT, SSBP1, LMNA, TOMM5, GTF2F1, PTPN6, SLC2A14, ARPC3, SNRPA1, MCAT, ITGB1, SPATS2L, CPSF6, TOMM20, SERPINE1, MTM1, MTMR9, PPFIBP2, PPAT, FABP5, TBPL1, ACAA2, SLTM, PPIL2, CBLL1, GABARAPL2, CAD, NQO1, CYB5R3, SBDS, P4HB, MPZL1, LRPAP1, TLE1, CPT2, RECQL5, PEF1, CSTA, SERPINA1, GRK2, FGG, PRSS2, KRT85, ACSL4, TACO1, PYCR1, CCNL1, ETF1, SYNE1, SNRPE, HACL2, SEC61B, SEC23A, FN3K, PSMB6, TGOLN2, RBBP4, PIN4, KCTD10, RCC2, KRT6B, NAA50, CRIPT, STRN3, ATP6V1B2, NCOR1, PRPF38A, PRDX1, SPCS1, KRT8, PTPN11, HSPA4L, APMAP, UNG, ATP5F1A, CSTF1, SMAD4, HPD, CRYZ, PHF5A, MAN2A1, ISCU, PTGES2, GPT2, ADAM9, C15orf40, HNRNPU, ERRFI1, NME1, RALY, CEP170, DPP9, KHDC4, U2SURP, FAT3, PEG10, MRPL14, COX6C, ATP6V1A, CYCS, TTR, LAMB2, CORO1C, MCM5, ALDH1A1, USP39, ARSB, TBCE, RBMX, FLG, SUMO2, SPAG9, LAMP2, RTN3, EFTUD2, PDHA1, FBN1, HSP90B1, NHERF1, SRC, POLB, MOCOS, FAM162A, SLC2A1, VDAC2, BID, ZC3HAV1, CARS2, PGAM1, PDIA4, YWHAG, SUPT5H, CAPN15, F11R, ITGB4, GAS2L3, CSNK1A1, HNRNPL, RALA, METTL14, NEDD1, PITHD1, CCAR2, NUTM1, ZC3H15, GLRX3, UBE2L3, TDP1, FGF2, EHHADH, APOE, UGDH, CIT, WDR5, AGFG2, SEPTIN2, SMAD9, GNG5B, USP8, GMDS, ENY2, DHX15, DHX38, TMCC1, ARRDC1, PSME1, CPNE3, BRD4, RBM12B, COX6A1, PRNP, EIF5, APOA1, LUC7L3, PHF23, WDR1, LSS, HNRNPM, ARFGAP3, HSPE1, SORD, CMC2, WDR48, YTHDF2, ME2, SAP130, LIG1, CSNK1D, REEP6, ENAH, LMO7, EEF1A1, SERPINA5, PDZD11, KHDRBS1, TIMM10, PRMT1, BLTP1, TMX2, COPB2, PAK2, PSMC5, TRIM65, CEP76, SOX9, ENO1, GRN, SLC39A10, SLC1A5, ANLN, GIGYF2, OTUD7B, DDB2, AGFG1, TKFC, GLUD1, MATR3, ACSL5, HCFC1, TBL1XR1, HSPD1, KNG1, LYZ, SF3A2, YWHAZ, S100A6, STRAP, UGGT1, ACO2, BCL9L, ACSS2, SH3GL1, GPATCH8, TRIM33, TMPO, CCDC12, CBR4, ALDH3A2, HDAC1, FN3KRP, ZFYVE9, KRT17, ACSF3, PRRC2A, NDUFAF3, TOLLIP, NARS1, PSMD2, PI4K2A, AHNAK, CDC73, PDIA6, POLDIP3, UMPS, MKKS, CRYBG1, ATP5F1B, CAPN1, APOBEC4, RPS27A, POR, SHMT1, EEA1, CTSH, CORO1A, ARPC4-TTLL3, KRT19, PACS1, IRF2BP2, SF1, PPOX, HSPH1, NUP98, CYP2C8, JPT2, WDR33, CTTN, NUDC, ACSS3, PSMC3, RABL6, PSMD1, SIPA1, RHOT1, CISD2, UBA1, CHDH, DDX1, STC2, TMEM45B, ZHX2, GTSE1, MAPT, CMTR1, KPRP, DDX42, RBM27, BBS9, EMG1, DNMT1, SPATA20, ZNF207, FGB, ALDOC, PROSER2, RAN, PSMD9, UBL5, PHF3, RTN4, LPP, RBM17, LDHA, ELAC2, L1TD1, HRG, DNAJB1, C4B_2, TRMT61B, SCAF8, ATP1B1, KRT14, DSP, GANAB, JAG1, SRSF8, ST6GAL1, SQOR, KRT4, EEF2, EML4, DDX39B, DPYSL2, EIF5A, KRT6C, HNRNPD, LTF, AGT, WIPF2, WBP11, TM4SF1, DLG1, IER3IP1, PDIA3, MAPRE1, BOLA3, GSPT2, PRDX2, PABPC1, RERE, DCTN4, TRIM71, EBP, RAE1, HADHB, SF3B2, KRT10, PARG, NUDT21, EPB41L2, CMC1, HSPA8, RBM12, LUC7L, RPL15, TIMM44, PSMB3, PPIB, ACTR3, NUP153, NT5DC3, QSOX2, UQCC6, CCNL2, ZMIZ2, IWS1, ATIC, DKK1, PAICS, H1-3, BOD1L1, SERPINB12, DCD, HNRNPA1, U2AF2, EDC3, RPA1, SAFB2, DSG1, DSC1, A2M, S100A16, ISYNA1, S100A7, HAGH, EIF4G1, KIAA2013, TPX2, PYCR2, BUB3, PPP1CA, EHBP1, CAP1, SERPING1, SH3BP2, GAK, KRT73, CLU, APOD, HSP90AA1, CLUH, SNRPB, SEMA6A, ARG1, SVIL, SEPTIN9, NAPG, SFT2D2, SERPINA3, ZGPAT, TF, HOMER1, CALR, TRIM4, YTHDF3, TBL1X, PSPC1, ATXN2, ATXN2L, OAS1, HNRNPC, RPS12, DHCR7, MBNL3, FGA, BAG3, SDHA, RRM1, ACLY, CMSS1, IBA57, CAT, SFN, ACOT13, OGFOD1, MAGI1, CD68, TLE4, TKT, F2, PSMC6, PSME2, WDR20, PRPF19, PPM1H, ACTB, SFPQ, NCCRP1, DDB1, NIPSNAP3A, MDH2, SNRPD2, MOGS, TBCC, HSP90AB1, FASN, ETFB, UTP25, HGD, SCLY, NME1-NME2, CDK11B, PPP1R8, ADSL, INPPL1, SERPINB3, CASP14, CC2D1A, APEH, BET1L, RBM22, WDR70, HSDL2, IDE, LARP7, TRIR, NCKAP1, SAFB, GSR, PLOD1, ACADVL, UPF1, MEPCE, CYC1, PKP1, UBAP2, GALNT2, SMAP1, PRMT5, PLEKHA6, FLNB, RTF2, CNN2, YTHDC1, KRT13, DNAJA2, THRAP3, FNDC3B, KPNB1, PLIN3, CC2D1B, RBM26, NMT1, MAN1A1, DIP2B, SERBP1, PTGDS, GHDC, PNN, PBXIP1, DAD1, NLE1, DLD, ZC3H13, LETM2, ASPH, SPRR1B, PABPC4, IMP3, NXF1, DYRK1A, PCM1, FAM241B, HNRNPK, ARNT, RAB5C, GHITM, CCDC6, MTCL1, ILKAP, INPP5D, B4GALT1, PPIF, WDR46, FUNDC2, ARPC1B, EIF5A2, CAPZA1, PRRC2C, MARCKSL1, LAD1, COLGALT1, USP7, ALDH2, NDUFS5, BCLAF1, PSMA6, RELL1, TBL2, FAM120A, PCBD1, CALD1, TPR, AHCY, P4HA1, TUFM, SRRM1, PRDX3, ADISSP, DTX2, CANX, KRT80, STIM1, ELOA, WDR82, EIF3D, RANBP1, PTTG1IP, PQBP1, SEC24D, EIF2S3, STAMBP, H2BC15, TALDO1, NPM1, ALB, DHRS2, ANPEP, ANXA2, TOMM34, NHSL1, EGLN1, PPID, CTSA, HBB, PCMT1, ITIH2, RDX, SEH1L, GSN, VIL1, PCBP1, TXNDC5, TCF20, AIFM1, SHPRH, ATE1, TFRC, HRNR, PRPF40A, TXNRD1, MTMR2, ZYX, EEF1G, XRN2, B2M, DNPEP, DPM3, REPIN1, PGD, TMEM205, WDR45B, CTNNB1, PLRG1, SCAMP2, SPRR2G, GTF2A2, NUCLEOLIN, NFS1, RBM33, ADAP1, UFD1, BSG, PIPOX, GLG1, MCCC2, NMD3, CRAT, SF3B3, PDF, SEC24C, VAT1, LSM12, MACF1, CYFIP2, RRBP1, DHCR24, H6PD, PDLIM5, COL18A1, RPN1, C5, ABHD14A-ACY1, CPSF7, SF3A1, CFL1, IVD, SEC24A, PLEKHA7, WDR12, CTNNA1, NCEH1, C18orf32, AIFM2, ATP6V1G1, TUBA1C, CHID1, DHX40, SYNCRIP, GTF2F2, SUPV3L1, LANCL2, TOP1, HSPA9, HLA-A, ALYREF, KRT6A, LAMP1, SMU1, PTBP1, PSMB7, METTL3, HNRNPLL, CEMIP2, VAPA, DIS3, COX5A, PPP2R2D, POP1, LRRC47, MARCKS, KRT16, HDAC2, SDF2L1, ARCN1, PRKCSH, LUC7L2, MAPK3, FAM107B, TYSND1, FLNA, NPLOC4, MAVS, C3, SEPTIN11, ADAM10, SELENOP, NHSL3, KRT78, VCP, GDF15, EEF1A2, SEC23B, GDAP1, ATP5ME, SEC31A, AGRN, U2AF1, GNB1, COX4I1, ERMP1, NDE1, FTL, KRT5, ACTN1, PCIF1, FLG2, TRIM25, MTMR12, SLC39A14, DCAF7, PSMB1, CD2AP, TLE3, TARS1, ZMIZ1, VDAC1, LSM14A, WDR43, CHERP, HSPA4, MGAT1, SRA1, ALDH6A1, PKM, DHX16, NUP50, ZNF598, DRG1, SRP14, TMEM167A, ROCK2, LASP1, PFN1, SEC16A, RAVER1, DBR1, MCM3, APOH, SLC3A2, SEC13, CSNK2B, PLK1, HADHA, ATP6V1E2, PRR11, ICAM1, LGALS7B, UBXN4, PRCP, ACTN4, UQCRB, COX20, ACOX1, ATN1, IRS1, ANXA1, DNAJA1, CCT2, ALKBH5, ARL8B, CAPZB, OSBPL2, EPHX1, CCDC50, CST3, DDX6, HSPA1B, KRT9, SNIP1, RSL1D1, SBSN, KRT18, ARPC2, LANCL1, PARD3, PIP4K2A, SF3A3, ABLIM1

Column: ADVS-12-2415846-s001.docx-3-Human_gene
Genes (12): ACOX1, FABP5, COL1A1, PNPLA2, SCD, FASN, UCP2, COL3A1, CPT1A, ACLY, CCL2, OR4M1
